Paper: PMC10333062
Source: Rummagene, which extracts columns of genes from supplementary tables. Genes are given as human symbols even where the study used another organism, and not in the table's order.

Column: aging-15-204848-s003.pdf-1-Gene_symbol; aging-15-204848.pdf-11-Gene_symbol
Caption: ESC, including flavonoids, alkaloids, iridoids, miscellaneous, and terpenoids. The detailed information is listed in **Supplementary Table 1**
Genes (48): INSR, NR1H4, SERPINE1, BCL2, PTPN11, PLAT, MDM2, CYP2C19, TYK2, FLT3, FABP1, AKT1, MET, GBA1, EGFR, G6PD, KIT, SLC10A1, ABL1, CFTR, PTPRC, VEGFA, PDGFRB, IL2, FLT1, JAK2, PTGS2, F2, MTOR, PPARG, STAT1, ALB, MPO, JAK1, PPARA, ABCB1, ELANE, TTR, SIRT1, ALDH2, CD81, TERT, PYGL, ARG1, PIK3CA, NOS2, MMP9, HIF1A

Column: aging-15-204848-s003.pdf-2-PLG; aging-15-204848.pdf-12-PLG
Caption: ESC, including flavonoids, alkaloids, iridoids, miscellaneous, and terpenoids. The detailed information is listed in **Supplementary Table 1**
Genes (23): ABCC1, XDH, ERBB2, ESR1, KDR, MAP2K1, FGFR1, MME, PLA2G1B, ADA, SLC22A12, SYK, APP, SLC10A2, BRAF, MIF, NR1H3, BCL2L1, HPRT1, SHH, ABCG2, SELP, MB

Column: aging-15-204848.pdf-7-Unnamed_0
Genes (8): EGFR, AKT1, MTOR, ALB, ERBB2, HIF1A, GAPDH, VEGFA
